Paper: PMC3741645
Source: Rummagene, which extracts columns of genes from supplementary tables. Genes are given as human symbols even where the study used another organism, and not in the table's order.

Column: v1.xml-Table_1-Gene_symbol
Genes (8): AKR1C3, ALDH1A2, CYB5A, CYP11B2, CYP17A1, PCP4, PRRX1, VPREB3
